Paper: PMC11426096
Gene lists read by software from the paper's tables and supplementary files (Rummagene). Names were converted to human gene symbols, whatever the organism studied; row order is not kept.

Column: 12943_2024_2109_MOESM1_ESM.pdf-2-ABL1
Genes (14): ARID5B, CDKN2A, CEBPA, ABL2, ASXL2, ASXL1, BRAF, ATXN3, APC, BRCA2, BRCA1, CALR, CBL, CDH1

Column: 12943_2024_2109_MOESM1_ESM.pdf-2-CSF1R
Genes (15): EPOR, JAK2, GIGYF2, FLT3, GATA2, EZH2, JAK1, CUX1, IKZF1, IDH1, DYRK1A, DNMT3A, GATA1, IKZF3, IDH2

Column: 12943_2024_2109_MOESM1_ESM.pdf-2-JAK3
Genes (15): MPL, NPAT, NPM1, KRAS, KDM6B, PTCH1, NF1, NRAS, KMT2D, KMT2A, PAX5, NOTCH1, NRP2, KIT, NF2

Column: 12943_2024_2109_MOESM1_ESM.pdf-2-PTK2B
Genes (13): RET, PTPN11, RB1, TRIM63, VHL, SETBP1, WT1, SPRR3, SDHA, TYK2, TET2, TP53, RUNX1

Column: 12943_2024_2109_MOESM1_ESM.pdf-6-Gene
Genes (13): PTPN11, NF2, PTK2B, SPRR3, TET2, KIT, ASXL2, GIGYF2, NPAT, NOTCH1, SDHA, ABL2, KMT2A

Column: 12943_2024_2109_MOESM2_ESM.xlsx-Suppl_Table_6-Unnamed_5
Genes (113): SDHA, SI, ADCY10, PTCH1, P2RY6, ZNF862, DYRK1A, FANCM, PRRG3, TAF1L, SLC6A20, KMT2A, ACOXL, TMEM131L, ASXL1, WT1, PTK2B, EHBP1L1, NPM1, CDH1, RALGDS, KRT4, SLC25A2, KCND2, AUTS2, CASP8AP2, BCL11B, TENM4, JAK3, NBN, EYS, NEXN, DNAH5, NOTCH1, NPAT, MGAM, TET2, ATG101, TNFRSF14, EPHA5, NF1, OSBPL8, OTOF, EPOR, CSF1R, PTPN1, HECW1, LRRTM1, KIT, U2AF2, ATXN3, NRP2, ELSPBP1, NF2, CNR1, SPRR3, GARIN6, HAUS1, IKZF1, NLRC5, ROS1, JAK1, ADGRF5, MYOT, RB1, ABL1, ASXL2, BCORL1, EML5, ERN2, SMARCC1, BRCA1, KDM6B, GIGYF2, ABL2, EGF, EZH2, TP53, PTPN11, CCR8, COL27A1, AHI1, IDH1, RUNX1, CACNA1I, DCTN6, XIRP2, DNER, RFTN1, TYK2, ARID5B, PLA2G4D, KMT2D, CBL, APC, VHL, RSRP1, ACAN, TMPRSS11F, MPL, KCNH7, B4GALT1, CCSER1, TMCC3, SIRPB1, IDH2, USP6NL, DDX27, IRX4, CUX1, KIF1B, ZNF609, GEMIN5
